Gene lists read by software from the paper's tables and supplementary files (Rummagene). Names were converted to human gene symbols, whatever the organism studied; row order is not kept.

Genes (76): FAM161A, RLBP1, MAK, NR2E3, TRNT1, AHI1, RP1L1, IMPG2, SNRNP200, RPGR, PRPF31, NYX, CLN3, REEP6, PRPH2, RPE65, PDE6B, PRPF6, AIPL1, HK1, HGSNAT, RCBTB1, TULP1, KLHL7, CLRN1, BEST1, NRL, ABCA4, PDE6A, RP2, CRX, RDH12, TOPORS, CNGA1, PROM1, GPR179, RP1, GUCY2D, ROM1, RHO, EYS, KIAA1549, PCARE, IFT140, PRPF3, IDH3B, TRPM1, BBS2, TIMP3, NMNAT1, USH2A, POMGNT1, MERTK, KIZ, CEP290, LCA5, PDE6G, CNGB1, PRPF8, RPGRIP1, OTX2, IQCB1, GRK1, GNAT1, IFT172, CRB1, IDH3A, BBS1, CHM, DYNC2I2, BBS9, PRCD, SAMD11, SPATA7, SLC24A1, CERKL
Column: Table4.xlsx-Results-Unnamed_5
Caption: Click here for additional data file

Genes (31): IMPG2, RHO, GPR179, AIPL1, PRPF31, RPGR, PDE6B, KIAA1549, CRB1, ZNF408, MERTK, NRL, CERKL, ABCA4, PRPH2, CNGA1, EYS, RP1, NR2E3, POMGNT1, RP1L1, PROM1, PDE6A, GRM6, TRPM1, PDE6G, OFD1, GUCY2D, USH2A, CNGB1, ROM1
Column: Table9.xlsx-Blad1-Unnamed_6
Caption: Click here for additional data file

Genes (21): GPR179, ARL2BP, HGSNAT, EYS, BBS1, TRNT1, RPGR, CHM, USH2A, CLRN1, BBS9, OFD1, TRPM1, OAT, RPGRIP1, CEP290, PRPF31, IFT140, NR2E3, TULP1, ABCA4
Column: Table2.XLSX-DIVs-Unnamed_1
Caption: Click here for additional data file

Genes (19): KLHL7, RP1, PRPF31, TOPORS, PRPF6, RHO, CRX, GUCY2D, PROM1, BEST1, ROM1, PRPF3, NR2E3, OTX2, SNRNP200, HK1, TIMP3, PRPH2, PRPF8
Column: Table7.XLSX-Blad1-Supplemental_Table_7_Single_nucleotide_variants_in_genes_associated_with_autosomal_dominant_inheritance
Caption: Click here for additional data file

Genes (110): RP2, RP1L1, CLCC1, SAMD11, CNGA1, SPATA7, LCA5, PRCD, NYX, PDE6A, IFT140, ZNF408, PDE6B, SPP2, NEK2, PROM1, PRPF3, PRPF31, PRPF4, OTX2, PRPH2, GNAT1, IQCB1, AIPL1, IMPDH1, TULP1, TRNT1, TTC8, USH2A, LRAT, GRK1, IFT38, GNB3, GUCY2D, OAT, CRB1, RD3, DHX38, ZNF513, CRX, KLHL7, BBS1, CHM, NR2E3, LRIT3, IDH3A, GPR179, GRM6, NRL, AGBL5, ABCA4, GDF6, DYNC2I2, CLRN1, BBS2, RLBP1, CERKL, SLC24A1, FAM161A, HK1, ARL3, RBP3, TIMP3, CCT2, RGR, MAK, RPGR, IFT172, CWC27, TOPORS, CYP4V2, AHR, OFD1, IDH3B, RHO, KIAA1549, BBS9, PRPF8, MERTK, ADIPOR1, CNGB1, ARHGEF18, IMPG2, ROM1, RPGRIP1, NMNAT1, HGSNAT, DHDDS, SAG, RP1, PRPF6, KIZ, RDH12, RCBTB1, BEST1, ARL6, MVK, CLN3, AHI1, RPE65, REEP6, EYS, CEP290, SNRNP200, PDE6G, KCNJ13, SLC7A14, ARL2BP, CABP4, TRPM1
Column: Table1.XLSX-Blad1-Supplementary_Table_S1_List_of_genes_targeted_in_the_RP-LCA_smMIPs_panel_and_reported_phenotypes_associated_with_each_gene
Caption: Click here for additional data file

Genes (60): PDE6G, GNAT1, AIPL1, GUCY2D, PDE6B, BBS9, GRK1, EYS, IFT172, RLBP1, BEST1, CLRN1, RPGRIP1, MERTK, CLN3, RP1, SAMD11, IFT140, AHI1, LCA5, IQCB1, PDE6A, IDH3A, RP1L1, TULP1, SPATA7, TRPM1, KIAA1549, BBS1, FAM161A, TRNT1, PRCD, POMGNT1, PCARE, CNGB1, RPE65, REEP6, NMNAT1, GPR179, SLC24A1, MAK, PRPH2, IDH3B, CEP290, PROM1, BBS2, HGSNAT, KIZ, DYNC2I2, RCBTB1, IMPG2, CNGA1, CERKL, CRB1, NRL, ABCA4, RDH12, USH2A, NR2E3, RHO
Column: Table6.XLSX-Blad1-Supplemental_Table_6_Single_nucleotide_variants_in_genes_associated_with_autosomal_recessive_inheritance
Caption: Click here for additional data file

Genes (17): EYS, PRPF31, RPGRIP1, ABCA4, CLN3, USH2A, RLBP1, RPGR, PDE6A, MERTK, RP1, CRB1, CNGA1, RP1L1, FAM161A, CRX, CHM
Column: Table5.XLSX-Blad1-Unnamed_1
Caption: Click here for additional data file

Genes (21): NR2E3, CHM, CLRN1, PROM1, HGSNAT, PRPF31, TULP1, CNGB1, RP1, RPGR, EYS, KIZ, GUCY2D, USH2A, PRPF8, RHO, PDE6B, PRPH2, TOPORS, CRB1, ZNF408
Column: Table3.XLSX-Sheet1-Unnamed_5
Caption: Click here for additional data file

Genes (10): PRPF8, GUCA1B, RDH5, PDE6B, SCAPER, P3H2, TMEM231, PRPF31, PDE6C, EYS
Column: Table3.XLSX-Sheet1-Unnamed_16
Caption: Click here for additional data file

Paper: PMC9936074
